Paper: PMC3878265
Source: Rummagene, which extracts columns of genes from supplementary tables. Genes are given as human symbols even where the study used another organism, and not in the table's order.

Column: 1752-0509-7-140-S2.xlsx-THELPER_miRNA-Unnamed_2
Caption: work. The main topological properties of the six final networks are shown in Table **2**  Additional file 2: Supplementary tablesThis file includes details about networks for the selected examples and information about computed attractors and the correspondences with cellular phenotypes  Click here for file
Genes (7): IL2 TGFB1 IL6 IL4 GATA3 FOXP3 STAT3

Column: 1752-0509-7-140-S2.xlsx-THELPER_miRNA-Unnamed_12
Genes (15): STAT3 IL10 JAK1 STAT1 IRAK1 IL6R TGFBR1 FOXP3 IFNB1 TGFB1 SOCS1 IFNGR1 STAT5A IL6 IL18

Column: 1752-0509-7-140-S2.xlsx-HL60_NETWORK-Unnamed_0
Genes (12): CASP1 IRF1 IL1B CXCR4 S100A8 CEBPD CCL3 S100A9 NFKBIA CXCL8 CR1 CCL2

Column: 1752-0509-7-140-S2.xlsx-HL60_NETWORK-Unnamed_2; 1752-0509-7-140-S2.xlsx-HL60_NETWORK-Unnamed_10; 1752-0509-7-140-S2.xlsx-HL60_ATTRACTORS-Unnamed_0
Genes (18): FCGR2B CXCR4 CCL3 NCF2 NFKBIA S100A9 ITGAM IRF1 CXCL8 CR1 CCL2 IL1B CASP1 S100A8 CD55 NCF1 CEBPD SERPINA1

Column: 1752-0509-7-140-S2.xlsx-HL60_miRNA-Unnamed_5
Genes (6): IL1B NFKBIA CCL2 CXCR4 CXCL8 S100A9

Column: 1752-0509-7-140-S2.xlsx-iHEP_NETWORK-Unnamed_0
Genes (23): CYP1A1 CYP1B1 UCP2 NR1H4 HP FOXA2 F2 APOB AGT CYP11A1 FASN HNF4A APOC3 HNF1A CYP27A1 APOE NR5A2 APOA1 PPARGC1A NR1I2 CYP19A1 CYP7A1 LDLR

Column: 1752-0509-7-140-S2.xlsx-iHEP_NETWORK-Unnamed_2
Genes (25): HNF1A AGT NR1H4 CYP7A1 NR1I2 HNF4A APOC3 PPARGC1A CYP1B1 CYP46A1 CYP2E1 CYP19A1 CYP1A1 NR5A2 LDLR APOB F2 FASN CYP11A1 APOA1 CYP27A1 UCP2 PLG FOXA2 APOE

Column: 1752-0509-7-140-S2.xlsx-iHEP_NETWORK-Unnamed_9; 1752-0509-7-140-S2.xlsx-iHEP_ATTRACTORS-Unnamed_0
Genes (26): NR5A2 FASN F2 UCP2 CYP1B1 APOB CYP27A1 FOXA2 NR1H4 APOE HP PPARGC1A CYP7A1 APOC3 HNF4A HNF1A CYP11A1 AGT APOA1 CYP19A1 CYP46A1 CYP2E1 PLG NR1I2 CYP1A1 LDLR

Column: 1752-0509-7-140-S2.xlsx-iCM_NETWORK-ADM
Genes (15): TTN ERBB4 SRF TBX5 MYH6 MEF2C TBX3 EP300 TNNT2 GATA4 MAP2K3 BMP10 ADM ATP2A2 IRX4

Column: 1752-0509-7-140-S2.xlsx-iCM_NETWORK-CASP8
Genes (23): SLC8A1 ID2 ACTC1 TBX3 TNNT2 ATP2A2 CASQ2 GATA4 SRF ENG SEMA3A MYH6 MYL2 TBX5 SALL4 BMP10 OSR1 MYL7 DLC1 SHC1 TTN MEF2C CSRP3

Column: 1752-0509-7-140-S2.xlsx-iCM_NETWORK-Unnamed_11
Genes (29): BMP10 SHC1 MYH6 TTN ID2 GATA4 TNNT2 SALL4 ATP2A2 MAP2K3 SRF ENG MYL7 ACTC1 CSRP3 IRX4 TBX5 ERBB4 ADM EP300 DLC1 CASP8 TBX3 SEMA3A OSR1 MYL2 MEF2C CXADR SLC8A1

Column: 1752-0509-7-140-S2.xlsx-ICM_ATTRACTORS-
Genes (29): GATA4 MEF2C TBX3 CASQ2 MYH6 SALL4 OSR1 BMP10 EP300 ENG CSRP3 CASP8 SRF ADM MYL2 IRX4 TBX5 SHC1 SEMA3A TNNT2 ID2 ATP2A2 ACTC1 ERBB4 TTN MYL7 DLC1 SLC8A1 MAP2K3

Column: 1752-0509-7-140-S2.xlsx-FIBROBLAST-IPSCs_ATTRACTORS-Unnamed_0
Genes (19): CAV1 SMAD3 CTNNB1 NANOG PPARG SOX2 CEBPB CCND1 ATF3 MYC PPARD TBX3 POU5F1 CDKN2A TP53 KLF4 MYB EZH2 CDK6
